Gene lists read by software from the paper's tables and supplementary files (Rummagene). Names were converted to human gene symbols, whatever the organism studied; row order is not kept.

Genes (79): ATP6V0C CACNA1B SLC30A1 SLC1A7 ABCB6 CYB5A UGT2B28 MARCHF9 STX7 AGPAT1 ABCC1 CACNA1F PANX2 SCAMP4 CYBRD1 TMPRSS13 LPCAT3 VAPA ARL6IP5 VAPB TNFRSF1B ATP13A2 AGPAT2 CANX TMBIM1 MOSPD1 KCND1 SEC11A ATP4A PKDREJ ITGA3 BCAM SLC15A4 ATP1A1 STX1A REEP5 SYNGR2 SV2B ATP7A FIS1 PNPLA6 CD99 TMED10 SYPL1 PTPRU CLCN6 KCNK5 BCL2L1 RYR2 STX4 GPAA1 TLCD4 LPCAT1 APP PLXNC1 ITGAX ATP2B1 SCN10A TNFRSF21 ATP2B4 HSD17B12 CISD2 LRP1B AQP1 NNT USE1 ABCG2 ABCC4 SEC61A2 TM9SF2 IGF1R SEC22B TRPM2 STX5 ATP1A2 KCNN4 MAGT1 TRPV2 TMED9
Column: 12859_2014_393_MOESM3_ESM.docx-0-Human_membrane_proteins

Paper: PMC4265449
